Source: Rummagene, which extracts columns of genes from supplementary tables. Genes are given as human symbols even where the study used another organism, and not in the table's order.

Genes (10): PHF6 BRCC3 IKZF3 DNMT3A SUZ12 KRAS SMC3 YLPM1 PTEN EZH2
Column: 41467_2024_52302_MOESM1_ESM.pdf-12-ASXL1

Genes (10): CBLB NF1 RAD21 PHIP ZBTB33 JAK2 SRCAP TET2 GATA1 EED
Column: 41467_2024_52302_MOESM1_ESM.pdf-12-ASXL2

Genes (10): PPM1D TP53 ZNF318 CREBBP NXF1 GNB1 KDM6A SETD2 EP300 STAG1
Column: 41467_2024_52302_MOESM1_ESM.pdf-12-BCOR

Genes (10): PDS5B ETV6 IKZF1 PRPF40B KIT ZRSR2 CUX1 WT1 STAG2 SETDB1
Column: 41467_2024_52302_MOESM1_ESM.pdf-12-BCORL1

Genes (7): TP53 NXF1 KDM6A SF3B1 ETV6 CBLB PTEN
Column: 41467_2024_52302_MOESM1_ESM.pdf-13-ASXL1

Genes (7): EZH2 CREBBP PTPN11 KIT SRCAP PDS5B U2AF1
Column: 41467_2024_52302_MOESM1_ESM.pdf-13-ASXL2

Genes (7): RAD21 PHF6 SRSF2 YLPM1 KRAS CTCF GNB1
Column: 41467_2024_52302_MOESM1_ESM.pdf-13-BCOR

Genes (7): RUNX1 IDH1 PHIP ZBTB33 STAG2 CUX1 MPL
Column: 41467_2024_52302_MOESM1_ESM.pdf-13-BRAF

Genes (7): PPM1D NF1 IDH2 DNMT3A SETBP1 ZNF318 SUZ12
Column: 41467_2024_52302_MOESM1_ESM.pdf-13-BRCC3

Genes (7): NRAS PRPF8 JAK2 TET2 SETD2 EP300 ZRSR2
Column: 41467_2024_52302_MOESM1_ESM.pdf-13-CBL

Genes (28): CTCF KIT GNB1 EZH2 NF1 PHIP CBL KDM6A PDS5B EP300 IDH2 KRAS BRCC3 PHF6 ASXL2 CUX1 NXF1 NRAS IDH1 MPL DNMT3A BCOR BRAF ASXL1 ETV6 JAK2 CBLB PPM1D
Column: 41467_2024_52302_MOESM1_ESM.pdf-13-Unnamed_1

Genes (51): IKZF1 SUZ12 ZNF318 IKZF2 SRCAP PTPN11 BRCC3 PPM1D IKZF3 GNB1 NF1 ZBTB33 JAK2 KIT ASXL1 ASXL2 SETD2 NXF1 CREBBP STAG2 RAD21 PRPF40B WT1 CUX1 BCORL1 CBL EZH2 ETV6 SMC3 IDH2 ZRSR2 TP53 EP300 SETDB1 BCOR EED U2AF1 CBLB STAG1 PTEN SF3B1 PHF6 SRSF2 PHIP PDS5B DNMT3A YLPM1 GATA1 KDM6A KRAS TET2
Column: 41467_2024_52302_MOESM4_ESM.xlsx-Data_1-Unnamed_3

Genes (50): ZRSR2 CBLB EZH2 ZNF318 GNB1 KRAS MPL JAK2 KIT CUX1 IKZF2 BRCC3 CTCF SETBP1 STAG2 CBL PHF6 TET2 IDH2 SUZ12 CREBBP PHIP U2AF1 RUNX1 EP300 ZBTB33 DNMT3A TP53 BCOR BCORL1 SETD2 RAD21 PDS5B PTEN KDM6A NXF1 ASXL1 PTPN11 ASXL2 YLPM1 PPM1D NRAS IDH1 SRCAP SRSF2 NF1 PRPF8 ETV6 BRAF SF3B1
Column: 41467_2024_52302_MOESM4_ESM.xlsx-Data_2-Unnamed_3

Genes (30): TP53 TERT DLK1 TET2 LY75 FLT3 ABCC5 SENP7 HLA-C ZNF318 CD164 ATM BCL2L1 STN1 TSC22D2 RUNX1 RABIF DNAH2 PARP1 HBS1L SETBP1 TEX14 ITPR2 DNAJB8 GSDMC THRB MSI2 H2AZ2 CIMAP1B TCL1A
Column: 41467_2024_52302_MOESM4_ESM.xlsx-Data_6-Unnamed_1

Genes (29): HBS1L PARP1 SETBP1 THRB MSI2 DNAJB8 DNAH2 TEX14 RUNX1 BCL2L1 RABIF SENP7 ITPR2 ABCC5 HLA-C CD164 TERT STN1 CIMAP1B TCL1A ZNF318 H2AZ2 ATM TET2 TP53 DLK1 GSDMC FLT3 LY75
Column: 41467_2024_52302_MOESM4_ESM.xlsx-Data_8-Unnamed_1

Paper: PMC11385577
